Paper: PMC5758436
Gene lists read by software from the paper's tables and supplementary files (Rummagene). Names were converted to human gene symbols, whatever the organism studied; row order is not kept.

Column: v1.xml-Table_2-Gene
Genes (14): DLEC1 RAD50 SCO2 ATM MSH6 POLN MUC6 BRCA2 MSH2 ORC2 FANCM RNF6 MCM7 XPA
